Source: Rummagene, which extracts columns of genes from supplementary tables. Genes are given as human symbols even where the study used another organism, and not in the table's order.

Genes (9): NEK1, ULK2, EPHA3, PRKX, TAOK1, SYK, MAP3K3, MARK1, NLK
Column: mmc2.xlsx-Key_Kinases-Huh7_Fzd2OE
Caption: area occupied by cells as a quantitative measure of growth and proliferation (Figure S1A, **Data S1**)  Data S1. List of key kinases, Huh7-Fzd2 refined and high-value subnetwork nodes and properties, related to Figure 1

Genes (424): STX17, ACTC1, RRAGB, RGMB, PRKCQ, FLT3LG, FGF4, PRKACG, LAT, MYL2, IKBKG, FGF18, MYL12A, PSEN2, EFNA2, PDGFD, RIPK1, SMAD7, FGF20, FGF5, CD247, TBKBP1, IRAK4, DUSP9, FGF3, AMH, SMAD9, LILRA5, DAXX, SMAD4, MAP3K13, PRKN, KRAS, RPS6KA6, TRAF2, IRAK1, RAF1, MTOR, ATG16L2, EFNA1, FCGR1A, NBL1, FGF23, AMBRA1, VEGFB, HMGB1, CALML4, MAP2K3, EREG, BDNF, FYN, EDARADD, PPP2CA, MYD88, FCGR3A, WIPI2, FOXO6, PIK3CD, TAOK1, LEF1, FGF10, MYH10, MAPK14, PPM1A, RPS6KA1, TANK, LILRA2, CALML6, ARNT, PRKAA1, PDGFC, RASA1, NRBF2, LILRA1, DAB2IP, ABL1, PLCG2, CD19, TCF7L2, EPHA3, ULK1, LILRA4, SMAD5, ARHGEF12, MYH6, FGF21, NLK, BMP8A, INS, PRKAG1, PAK3, ARHGEF6, SH2B2, MS4A2, PPP2CB, EPHB1, FCGR2B, MYLK, FASLG, MAPK10, UVRAG, MAPK8, MAP2K2, EPHB3, BMP4, BCL10, MAP3K7, NEDD4, MYH11, RGMA, PIK3R4, LILRB2, LILRA6, ID4, GREM2, ROBO2, BTK, ECSIT, MYH9, SHC3, MAPK12, VEGFC, RB1CC1, FGF8, IRAK2, AKT1, FGF1, KITLG, TNFRSF1B, VMP1, PRKCH, ERN1, HRAS, EFNA3, PPM1B, MYL5, ID1, MYH1, CBL, SHC1, ID3, MFN2, SOX17, LIMK1, LOC102723407, SMAD2, PPP5C, AMHR2, PRKCD, NEO1, MAPK7, TRPC4, EPHB4, CHUK, FGF9, RRAGC, NCK2, TGFBR2, MYL10, RPTOR, TAB3, MYH7B, CLEC4E, CBLB, BRAF, INPP5D, RPS6, MAVS, TRAF6, NCR2, PAK2, FGF17, TRPC3, TRAF5, SOX9, CLEC4D, TERT, MYLK3, TREM2, CARD10, ACTA2, FGF6, PSEN1, PIK3R1, NTF4, TRPC6, WIPI1, FGF7, HIF1A, MAPK9, RUVBL1, IRF5, MYH7, CRKL, NCK1, CASP3, PRKAB2, MYH15, LILRB1, GREM1, BMPR1A, CALM1, ACVR2A, PTK2, BMP2, FLNB, CALM3, MYL4, PGF, LOC102725035, HGF, LTA, FCER1G, CALML3, TRADD, MAP2K6, MAPK11, ENAH, TAB1, PIK3CB, RPS6KA2, CEBPA, RPS6KA3, FLNA, LILRB3, TCF7, ATG16L1, GRB2, PLCB1, MAP3K3, TGFA, RHOA, CHRD, VAMP8, PRKCB, NCR3, FGF2, MYLK2, MYH8, BECN1, RICTOR, ACVR1, VEGFA, SNAP29, SPI1, NCR1, MAPK13, CLEC7A, SMAD6, NGF, LYN, ATG2A, EPHA2, CALML5, MAP3K20, RRAGD, MICOS10-NBL1, MYL6B, PIK3AP1, EFNA5, MAP3K4, LILRA3, AKT2, BECN2, MAP3K14, HAMP, PIK3CA, ATG9A, ATG13, CLIP1, ATG2B, MYH2, ATG101, FAF1, PLCB3, CDKN1A, FGF22, FOXO3, CARD11, BAMBI, PLCB4, INPPL1, TAOK3, SMAD3, CD244, AKT1S1, EPHB2, ATG9B, SHC2, PTPN11, TNF, TYROBP, MAP3K11, BMP8B, PRKACA, TAOK2, IRF3, TNFRSF1A, BUB1B-PAK6, CLEC6A, TCF7L1, TRPC5, SMAD1, MYL3, PRKAG3, PLCB2, LIMK2, PIK3R2, EGF, BMP7, TEK, ACTG2, FYB1, SIRPA, ANGPT2, CSF1, CARD9, NRAS, TRPV4, MAP2K5, TRAF3, PRKCE, ATG14, SHC4, NOG, CALM2, MYL12B, SKAP1, MAPKAPK2, LILRB4, LILRB5, PRKACB, IGBP1, MAP2K7, CDC42, PRKAG2, FAS, FOXO1, MAP3K12, FCGR2A, EPHA8, RHEB, ROBO1, MAP3K5, MAP3K2, MAP3K6, CASP8, CREBBP, CARD14, TFAP4, DDIT3, GAB2, CRK, IKBKB, AZI2, XBP1, ARHGEF7, SYK, PRKAB1, MYH14, FOXO4, NR4A2, MYL6, SRC, NGEF, EIF4EBP2, EPHA5, IRS1, ANGPT4, EPHA7, PAK1, CLEC1B, TGFBR1, IGF1, MYL11, EPHB6, BMP5, OSCAR, MYH3, PIK3R3, ULK2, PRKAA2, INHBB, PLCG1, FLNC, FCER1A, AKT3, EPHA6, BMPR1B, EPHA4, PAK4, PDGFA, MLST8, MAP3K1, GRAP2, LCP2, RAC1, PDGFB, TRPC1, FCGR2C, EP300, GP6, NFKBIE, ID2, NODAL, DEPTOR, SIRPG, HCK, EFNA4, BMP6, VEGFD, MYL7, LSP1, RRAGA, FGF16, LCK, BMPR2, MAP2K4, ARAF, TAB2, EIF4EBP1, BLNK, FCGR3B, GRB10
Column: mmc2.xlsx-RefinedNodes-SYMBOL

Genes (165): MAPK8, MAP3K2, TBKBP1, RHOA, PRKAG2, AKT2, LAT, TANK, CASP8, AKT1S1, PIK3R1, TYROBP, PPP2CB, PRKAA1, MAVS, BCL10, PLCG2, HCK, TRAF2, AKT1, TRADD, MYLK2, KRAS, ARHGEF12, LIMK1, MTOR, TNFRSF1B, CDC42, TAB3, TNFRSF1A, NFKBIE, BLNK, CARD9, PRKCQ, CRK, PRKAA2, ROBO1, LYN, CARD11, MAPK11, CDKN1A, NGEF, MAPKAPK2, CHUK, CBLB, MAP2K6, DAB2IP, FOXO1, IRF3, TGFBR2, LCK, RAF1, MAP3K3, SRC, SHC1, LSP1, RIPK1, MAPK9, MAPK14, RAC1, NCK2, FCER1A, PRKAG1, SHC4, PTPN11, GP6, PRKAG3, SMAD2, IKBKB, SMAD3, PRKAB1, MAP2K4, MAP2K7, FLNC, ARHGEF6, MAP2K5, ABL1, PRKACG, BTK, ERN1, NEO1, ARAF, MAP2K3, SHC3, PIK3R2, PLCG1, TRAF5, CLEC7A, BUB1B-PAK6, PRKCE, PIK3CA, ROBO2, AZI2, MAP2K2, PPP2CA, MAPK10, MYD88, GRB2, TRAF6, SMAD4, CD244, FAS, DAXX, FYN, MAP3K11, MAP3K5, TEK, MAP3K1, MYLK3, RASA1, NLK, NRAS, PRKACA, SYK, PAK2, EPHA2, TGFBR1, IKBKG, FLNB, IRAK1, PRKCB, ULK2, PRKACB, BMPR1B, PRKAB2, SHC2, IRAK4, MAPK12, EP300, MAP3K14, ARHGEF7, CRKL, PAK1, AKT3, TRAF3, IRS1, MAPK7, CASP3, ULK1, TAB1, FOXO4, PIK3CB, PIK3R3, BRAF, HRAS, LCP2, FOXO6, PAK3, TAB2, PPM1B, TRPV4, MAPK13, MS4A2, FOXO3, PAK4, PRKCD, FCGR2A, PIK3CD, CREBBP, GAB2, FLNA, MAP3K7, PTK2, NCK1, MYLK
Column: mmc2.xlsx-HighValueNodes-SYMBOL

Genes (69): MAP3K20, SYK, BRSK1, MYLK2, ARHGEF12, EPHA2, IRS1, DAPK1, FLT3, EPHB3, MAPK14, MAP2K1, MARK1, ACVR1B, MAP2K4, EPHA8, MST1R, AZI2, MERTK, NTRK2, KRAS, RAC1, MAP4K5, NTRK1, DAPK3, RHOA, ULK3, ULK1, HIPK4, TAB2, PHKG2, TGFBR1, MKNK1, PDGFRA, MAP3K11, LIMK1, MAPK10, MAP2K3, PIM1, STK24, STK39, TAB1, MAPK8, PAK2, PAK4, LIMK2, NLK, MAP2K2, MKNK2, MAP3K14, MAPK11, JAK1, TEK, PAK1, EPHB2, RAF1, GAPDH, PRKCQ, MAP2K6, TBKBP1, ARHGEF7, MAP3K1, DDR2, MAPK9, MARK4, ACVR1, PRKX, CDH1, NTRK3
Column: mmc3.xlsx-qPCR_primers-Target_Gene
Caption: using human gene-specific primers. Sequences and identifiers for all primers used are given in **Data S2**  Data S2. Small-molecule inhibitors, qPCR primers, and siRNA sequences used (extension of key resources table), related to Figure 2

Genes (22): MAP3K1, ARHGEF12, MAP3K11, TAB2, MAP2K2, TBKBP1, MAP2K4, MAP2K6, EPHA2, PAK4, MAPK9, RAC1, IRS1, TAB1, AZI2, PRKCQ, MAP3K14, MAPK8, MAP2K3, PAK2, RHOA, MAPK10
Column: mmc3.xlsx-siRNA-Target

Paper: PMC8294099
